Paper: PMC9396774
Gene lists read by software from the paper's tables and supplementary files (Rummagene). Names were converted to human gene symbols, whatever the organism studied; row order is not kept.

Column: 12890_2022_Article_2115.nxml--Unnamed_0
Caption: to be a biomarker for predicting potential patient response to immune checkpoint inhibitor therapy [**5**]  Correlation between ACOX2 expression and markers of Tumour Mutational BurdenRDNA Damage Response(DDR) PathwayATMATRCDK1CHEK1CHEK2TP53Combined SignatureMismatch excision repair (MMR) related genesMLH1MSH2MSH3MSH6PCNA
Genes (11): ATM MSH3 MLH1 CHEK2 MSH6 TP53 ATR PCNA MSH2 CHEK1 CDK1
